Paper: PMC7377113
Source: Rummagene, which extracts columns of genes from supplementary tables. Genes are given as human symbols even where the study used another organism, and not in the table's order.

Column: ol-20-02-1557.nxml--Gene_name
Caption: identified. Of these, 30 circRNAs were significantly upregulated (Table I) and 37 were downregulated (**Table II**)  Downregulated circRNAs in irradiated A549 cells, compared with non-irradiated A549 cellsFANCLPPHLN1SHANK2PDE8ACEP70EPB41L5TEAD1TRPC1BMPR1BCNTN1PILRBANKRD28G053490MANBAICE2SNX5MTND5EYA2ARSEKANK1SEMA3CRHBDD1FNDC3BAKAP12PNNPRPF39CUX1TBCERNF168MAP2K4LETMD1USP3AKR1E2MED13LNEIL3ZNF124ZBTB20
Genes (36): RHBDD1, SNX5, AKAP12, TRPC1, MAP2K4, TBCE, LETMD1, ZBTB20, PILRB, EYA2, PRPF39, PNN, SEMA3C, ZNF124, ICE2, SHANK2, FANCL, AKR1E2, MT-ND5, MED13L, ARSL, FNDC3B, EPB41L5, ANKRD28, CUX1, KANK1, CNTN1, NEIL3, BMPR1B, CEP70, MANBA, RNF168, USP3, PDE8A, TEAD1, PPHLN1
